Paper: PMC8580968
Gene lists read by software from the paper's tables and supplementary files (Rummagene). Names were converted to human gene symbols, whatever the organism studied; row order is not kept.

Column: 41419_2021_4102_MOESM7_ESM.xlsx-Sheet1-Unnamed_1
Caption: 4T**1**  Table S1
Genes (14): ATXN3, EIF3H, GAPDH, JOSD1, PSMD14, PSMD7, UCHL1, USP1, USP11, USP12, USP14, USP4, USP5, USP9X
